Paper: PMC4686820
Source: Rummagene, which extracts columns of genes from supplementary tables. Genes are given as human symbols even where the study used another organism, and not in the table's order.

Column: ncomms9866-s5.xlsx-Supplementary_Data_4-Supplementary_Data_4_Gene_level_association_of_nc-AID
Caption: Supplementary Data 4Gene level association of nc-AID
Genes (542): SPRN, EXOC6B, LPP, KCNC2, PRICKLE2, NSG2, KIAA1217, ASTN2, PAK5, RIT2, TMEM132B, PRR16, PCDH15, HNF4G, CHRM3, AUTS2, SNAP91, NRG3, DNAH11, PLXNA4, EXOC4, KCNMB2, SIPA1L1, ANO10, PRKCH, ATXN1, SLC6A15, DOCK1, MPDZ, CNTN4, TYW1B, LRRC7, NKAIN2, ADAMTSL3, UNC5C, KCNJ3, SATB2, ADGRA3, HMGCLL1, PARN, VAT1L, THSD7B, ULK4, MEIS2, PTN, PPFIA2, SHISA9, ADGRL2, KCNK13, CDH10, MAP7, KCNH1, DOK6, KALRN, WWC1, RAB3C, CEP112, TMTC2, PDE10A, WDR72, PAPPA, PCDH7, TPTE, TDRD3, NRG1, SYNE1, PKHD1, MAGI1, PSD3, LINGO2, PAPPA2, ST3GAL3, DCC, BBS9, PCLO, GRK3, LRBA, EPHB1, GPC5, RIN3, TDRP, NTRK3, DLGAP1, DPYD, CNTN6, CHRM2, NALF1, KCNH5, CNTN3, BICC1, EFCAB6, DKK2, NR6A1, PCDH17, ARPP21, TGFB2, VEPH1, AKT3, RYR2, NDST4, EYA4, PDE4D, FOXP2, PI4KA, JAKMIP2, IQCH, THSD7A, GPC6, SCAPER, PAH, COL27A1, TCF7L2, IMMP2L, GRID1, PDE1A, CCDC148, IMPG1, SCN3A, MYOZ2, PDE3A, NOL4, GNAI1, LSAMP, L3MBTL4, PHACTR2, GABRB3, FRMD6, TRPS1, GABRG3, ST6GAL1, FGGY, STAG1, ADGRB3, PLCB4, LRRTM4, ADCY2, CNTN5, GALNT13, PRMT8, PIK3C2G, DTD1, NTM, NRXN3, IMMP1L, STK3, DST, ZFPM2, KCNIP4, KHDRBS2, CDH8, BCL7A, CPNE4, PTPRT, KIRREL3, TASP1, RUNX1T1, FHIT, PDZRN4, ASTN1, SGCZ, LTBP1, SLC26A7, AGAP1, PLEKHA5, GRM5, TNIK, PPP3CA, RANBP17, SLCO6A1, DAPK1, ZZEF1, UNC5D, NLGN1, USH2A, DCDC1, PLCB1, CDIN1, NCAM2, PCDH9, SPATA17, PDZD2, PCSK2, HPSE2, FNDC3A, GLRB, GALNT17, KCNAB1, MAGI2, CACNA1C, FSTL5, DLG2, HECW1, PARD3B, PRKG1, CADPS2, OCA2, KDM4C, NKAIN3, CNTNAP5, EBF1, FER, PLCL1, ASIC2, ANK2, PARD3, GABBR2, IGLL5, CAMTA1, FOCAD, CADPS, PDE1C, CLDN11, KATNIP, DACH1, LRMDA, VPS13D, GRXCR1, PDE11A, SLC35F3, RALYL, LRP1B, OXR1, TMEM132C, PTPRM, RAD51B, ZNF521, BMPR1B, PTPRD, CDH7, ROBO1, NFIA, GALNTL6, DPP6, TRPC6, ZBTB7C, PPP2R2B, TAFA2, PDGFC, TENM4, CNTNAP4, UNC80, SOX5, CDH2, MECOM, ZPBP, EXT1, DYM, HS6ST3, UNC13C, NAV3, DPP10, TECRL, PRIM2, CDH19, PPARGC1A, PTPRK, DNAJC1, ANKS1B, CDH12, COL21A1, CPNE8, HCN1, TTC29, PLPPR1, CSMD3, SH3GL2, MDGA2, ELAVL2, PIK3C3, CDH13, ROCK1, NCKAP5, HMCN1, AVL9, CFAP20DC, FGF14, NAALADL2, PIEZO2, FGF12, ADAMTS12, KCNT2, AGTPBP1, CDH9, ST6GALNAC3, MRPS22, GABRB2, MPPED2, TENM3, CTNND2, CREB5, NR3C2, TRAPPC8, COL11A1, GABRA2, RORB, CCSER1, OPCML, SEMA6D, CLIC5, DNM3, MYO1E, ZNF804A, NOX4, MACROD2, TAFA1, GBA3, C8orf34, CADM2, MUC19, PTPRO, JARID2, CD36, PCSK6, CPS1, NBEA, GLI2, CDH18, MEGF11, SEMA3E, CSMD1, EDIL3, XPO1, CTNNA3, GRM8, THSD4, CSMD2, ADAM12, MCTP1, CNBD1, GPM6A, PRKN, TMC1, PPM1H, CDH20, KLHL1, ADGRL3, CORIN, SLIT2, C1orf21, MMP26, HS3ST5, SNTG2, LRP2, ADGRV1, TUSC3, TPK1, GRIA4, LAMA2, FRMD4A, MYO16, MAP2, JMJD1C, NRXN1, SORCS3, TSHZ3, EPHA7, SLC35F1, EPHA5, SDK1, PKP4, CSGALNACT1, SLC24A3, CHSY3, MPP7, ZNF804B, GRM7, SORCS1, TENM2, SPEF2, HBG2, COL22A1, RYR3, RIMS2, ATRNL1, POU6F2, ARHGAP10, LIN7A, ROBO2, PRLR, SNTG1, RSPO2, TRPM3, CNTN1, ANK3, SLC25A21, ADAMTS3, FMN1, PACRG, ARHGAP15, COBL, KCNH7, COL5A2, VWC2L, ISM1, CFAP299, WWOX, NAV2, TEAD1, NOVA1, PLXDC2, ZMAT4, SPOCK3, CNTNAP2, CCDC102B, AGBL1, SLIT3, PTPRN2, PRKCA, FBN2, TTC6, ANKRD17, NEGR1, TBX18, TMEM132D, OR2L13, NDST3, ATP10A, INPP4B, ERC1, ITPRID1, GRIA2, SEMA3C, SGCD, MGAT4C, LRRC4C, ZCCHC7, GUCY1A2, ARHGAP28, ASXL3, CDH11, ADAM22, SLC44A5, NELL1, MYO3B, CACNA1A, KCTD8, AGBL4, AOPEP, SEMA3A, SORBS2, MACF1, DOCK4, CLSTN2, RNF150, RCN1, SMYD3, LUZP2, MEOX2, GRIA1, ZBBX, ADAMTSL1, CTNNA2, EFNA5, IQCJ-SCHIP1, PLCXD3, DGKB, FAT3, DNER, GHR, KCND2, BCAS3, AP1B1, ERG, C10orf90, CHODL, TRDN, SI, BRAF, AKAP6, RERGL, GRID2, RFX3, ADAMTS5, GBE1, FAT4, MALRD1, BCHE, PPP1R9A, GPR158, GRIK2, CUX2, SOX6, ESRRG, FIGN, PXDN, KCNH8, CACNA2D1, LRRIQ3, THRB, STPG2, SYN2, ZNF385D, SCN11A, NPAS3, PBX1, GREM2, MAML3, GALNT18, DYNC1I1, BRINP3, CCDC149, CA10, PCDH10, CAMK4, NCAM1, KCNE4, EPHA6, CACNB2, CRPPA, ANO3, BMP5, SEMA3D, ATP8B4, KCNMA1, ATP8A2, KHDRBS3, GLIS1, RBFOX1, ERBB4, RORA, NEK11, DAB1, DSCAM, DOCK10, ZSWIM5, MAPK10, ANO4, GRM1, ALDH1A2, ZCWPW2, NREP, TRHDE, DCLK1, SLC4A4, NPFFR2, AGMO, COL24A1, EYS, DGKI, KSR2, VAV3, MSR1

Column: ncomms9866-s8.xlsx-Supplementary_Data_7-Unnamed_60
Caption: Supplementary Data 7Genome wide somatic single nucleotide variants (sSSNV)
Genes (55): NUP214, RUNX1, RET, TRA, MYH11, PDGFRB, MECOM, RBM15, SSX1, TFE3, ETV6, ETV1, HMGA2, PDGFRA, JAZF1, SYK, NUP98, PAX5, SUZ12, TRB, MAML2, RARA, FOXO1, TLX3, TCF3, PLAG1, MYC, HOXA9, PPARG, CRLF2, WWTR1, ALK, MLLT10, NPM1, BRAF, FIP1L1, PAX8, PAX3, MALT1, FUS, VTI1A, EWSR1, TCF7L2, BCL6, CAMTA1, KMT2A, ROS1, TRD, TEC, USP6, CBFB, TAF15, NUTM1, RAF1, ERG

Column: ncomms9866-s8.xlsx-Supplementary_Data_7-Unnamed_145
Caption: Supplementary Data 7Genome wide somatic single nucleotide variants (sSSNV)
Genes (73): RRP1B, FN3K, FAM171B, HDAC11, EXOSC2, CAMSAP3, DLG5, DOC2B, PTPRU, CFAP43, RYR3, CCDC70, OBP2A, HYAL1, CCDC13, DNAJB6, PLTP, MARK1, FADD, MRGPRE, MYPN, MAP3K6, SULT1C2, TENM2, CNGB1, WNT7B, MYLK4, ADCY5, ZNF423, ZSWIM5, CECR2, PTPN14, TAF1C, ARHGAP10, H1-4, AOC3, DCHS1, MYOT, CD300A, MXRA5, AGXT2, KIF26B, SEMA5A, MINDY4, PLEC, F13A1, SIGLEC1, ONECUT2, ZNF644, MAP7, LMTK1, HS3ST3A1, C1QB, ATP1A1, PAX6, ZNRF1, PSG3, CARMIL3, TASOR2, PER2, PRRC2B, CEACAM20, KIF1A, KIAA1217, FER1L6, TRPM2, ROBO1, NRXN3, ASNSD1, KY, DNAH7, SLC6A12, HDHD3

Column: ncomms9866-s2.xlsx-Supplementary_Data_1-Unnamed_22
Caption: Supplementary Data 1Structural rearrangements in CLL discovered using the dRanger algorithm
Genes (56): LRP1B, ATP13A3, RAD51B, VWA3A, ELF1, FBXO5, NEDD1, CYSLTR2, SPRYD7, ARMCX6, EIF2AK4, SIK3, IGFBP7, CPB2, TMEM121, EVC2, XRCC4, TNS3, LONRF2, CYRIA, PJA2, SORCS3, FOXR1, RTL3, EBPL, ZC3H15, CADM1, RB1, SUCLA2, ZNF280B, NEGR1, PTGER3, TRIM13, WDFY2, ENOX1, LYG2, ARGFX, SEC16A, KIAA0040, RNASEH2B, PLPP3, DNAH14, RALGPS1, NUDT15, PDE4D, PCDH10, TSLP, TPD52L3, LPIN1, MRPS31, DHX38, BIRC6, EFCAB14, TARBP1, TOP3B, PRSS23

Column: ncomms9866-s2.xlsx-Supplementary_Data_1-Unnamed_24
Caption: Supplementary Data 1Structural rearrangements in CLL discovered using the dRanger algorithm
Genes (54): DLEU7, RBM34, FAM124A, IGFBP7, PLPP3, ITM2A, ATP13A3, PMFBP1, NR4A2, RGS6, FAHD2B, DIAPH3, FAM162A, TSLP, CLDN10, PLA2G4F, NUDT15, PTGER3, RTL3, ATXN1, ANP32A, LPIN1, MIDEAS, CENATAC, PDE4D, MPDZ, PKHD1, XRCC4, KIAA0040, STXBP1, CFAP157, EIF2AK4, SAGE1, SNX19, ZC3H15, KPNA3, ASPRV1, REG3G, RGS17, STAC, CTNNA2, NEMP2, PLOD2, ARMCX6, TRIB2, IGLL5, ADISSP, PHLDB1, FAM3B, NEGR1, EVC, EBPL, GPALPP1, NOTCH1

Column: ncomms9866-s4.xlsx-Supplementary_Data_3-Supplementary_Data_3_Gene_level_association_of_c-AID
Caption: Supplementary Data 3Gene level association of c-AID
Genes (193): TMTC2, EXOC4, CERKL, ANO4, KCNIP4, PCLO, ATP13A4, ANKRD30B, HYDIN, XIRP2, RYR3, BANK1, NRXN1, APOB, SPHKAP, DOCK4, EGFLAM, TMC1, CCDC102B, PLEKHG3, TDRP, ADCY2, RABGAP1L, LSAMP, WDTC1, PTPRR, PTN, ENOX1, CSMD3, TECRL, FBXL17, JARID2, ARB2A, CALCRL, BTG2, HDAC9, ROCK1, LPP, CNTN3, UPK3B, UPF2, NUDT19, NEK10, MRPS22, PRKG1, GRM5, NPAS3, NPEPPS, BACH2, KDM4C, SEL1L2, IQCJ-SCHIP1, CADPS, MGAT4C, DLGAP4, LRMDA, BRINP3, ADAMTS5, BCAS3, PTPRD, TRAPPC8, DACH1, CACNA2D1, GPC5, ETS1, PPP2R2B, RIMS2, SGCZ, OPCML, ADGRL2, ECE1, INPP5B, CNTLN, RBFOX1, PARD3B, IGLL5, SEMA3A, KIAA1217, NOX4, ATP9A, HMGA2, KLHL1, BCL7A, PDGFC, MPDZ, ROBO2, PGM5, CHKA, MYO1E, FUT5, PHACTR1, ANAPC1, PTPRC, PCDH15, LRP1B, SI, ZBTB20, MAGI1, ROBO1, EPHA7, CFAP61, PASD1, NLGN1, EYS, AGTPBP1, PTGFRN, CNTN6, PTGFR, PLPPR5, ITGA8, PPP1R9A, AKAP13, ATRNL1, TCL1A, CNTN4, ENPP3, NRXN3, ABCA12, GABRB1, TRIP11, ZCCHC7, LTB, ASB4, GPC6, CDH4, SHC3, CPNE8, EML6, CNTNAP2, SLC25A21, MECOM, KCNMB2, OCA2, CARF, SPEF2, KLHL6, VAT1L, CDH10, CNBD1, ARPP21, CDH18, EPHA6, KCNN3, EPHA5, PRKCE, HPSE2, KSR2, GRK5, ARL13B, FGF14, LRRC7, CDH13, TPTE, PCDH17, C1S, LRBA, MIPOL1, RALYL, RIMS1, BCL6, RELN, DGKB, AGBL4, ADGRL3, SORCS3, AGMO, COBL, CNTN5, KMT2C, ST6GAL1, DYNC1I1, HMCN1, THSD7A, ZNF506, RHOH, THRB, MAPK10, WNK1, NRG3, NXPH1, CDH12, GLRB, MAST4, TAFA2, THSD4, RNF34, EDIL3, PRKCA, MRPS31, PRKN, ZIC1, FOLH1, RBBP8
